Paper: PMC2953742
Gene lists read by software from the paper's tables and supplementary files (Rummagene). Names were converted to human gene symbols, whatever the organism studied; row order is not kept.

Column: ddq368.nxml--Region_gene
Caption: heritability (5), due to small individual effect sizes. It has been estimated that only **1**  Established susceptibility loci for RA, T1D, CD and T2DTNFSFR14PTPN22CD2, CD58FCGR2APTPRCRELSPRED2AFF3STAT4CD28CTLA4PXKRBPJIL2, IL21ANKRD55, IL6STC5orf13HLAPRDM1TNFAIP3TAGAPCCR6IRF5BLKCCL21TRAF1, C5IL2RAPRKCQTRAF6KIF5ACD40IL2RBPGM1RGS1IL102p25IL18RAPIFIH1CCR54p15IL2IL7RMHCBACH2C6orf1737p15COBLGLIS3C10orf59INSCD69ERBB3MultipleSH2B314q2414q32CTSHCLEC16A16p12IL2716q2317p13ORMDL317q21PTPN2CD22619q1320p13UBASH3A22q12C1QTNF6Xq28IL23RITLN11q241q32ATG16L1MST1PTGER45q31IRGMIL12BCDKAL16q217p128q24JAK2TNFSF1510p11ZNF365NKX2-3C11orf30LRRK2, MUC1913q14NOD2STAT321q21ICOSLGNOTCH2PROX1GCKRTHADABCL11AIRS1PPARGADAMTS9ADCY5IGF2BP2WFS1ZBED3DGKB/TMEM195JAZF1GCKKLF14TP53INP1SLC30A8CDKN2A/BCHCHD9CDC123/CAMK1DHHEX/IDEDUSP8KCNQ1KCNJ11CENTD2MTNR1BHMGA2TSPAN8/LGR5HNF1AZFAND6PRC1FTOHNF1B (TCF2)DUSP9
Genes (95): PROX1 UBASH3A ITLN1 PTGER4 BLK ZFAND6 PRKCQ GCK CLEC16A KCNQ1 SH2B3 SLC30A8 STAT3 IRF5 ARAP1 IL27 IL12B SPRED2 PTPN2 CENPW ADCY5 TAGAP JAK2 DUSP8 IL10 KIF5A TNFSF15 PGM1 MTNR1B CCR6 JAZF1 PRC1 CTLA4 ATG16L1 CD28 NREP ORMDL3 ICOSLG IL7R TNFAIP3 COBL RBPJ ADAMTS9 RGS1 STAT4 NKX2-3 HMGA2 CCR5 THADA PTPRC BCL11A IL2 GLIS3 IRGM RNLS ZNF365 HNF1A ERBB3 HLA-C FTO TRAF6 IRS1 IGF2BP2 IL2RB PTPN22 WFS1 KLF14 NOTCH2 IL18RAP CD40 PXK INS DUSP9 CTSH KCNJ11 IFIH1 GCKR MST1 IL23R C1QTNF6 CCL21 IL2RA EMSY CD69 FCGR2A CDKAL1 REL BACH2 AFF3 PPARG PRDM1 ZBED3 NOD2 CD226 TP53INP1
